Paper: PMC6010733
Gene lists read by software from the paper's tables and supplementary files (Rummagene). Names were converted to human gene symbols, whatever the organism studied; row order is not kept.

Column: CAM4-7-2463-s002.docx-0-Unnamed_0
Caption: to normalize the data. Primer sequences used in this study are listed in Table **S1**  Table S1. Primers used for quantitative RT‐PCR  Click here for additional data file
Genes (16): ANOS1, PRMT5, SYT8, SAMSN1, TENT5C, MZB1, MAGED2, PDSS2, TUSC1, GPR155, GAPDH, MAGED1, DPYSL3, BTG1, DENND2D, SLC60A1
